Gene lists read by software from the paper's tables and supplementary files (Rummagene). Names were converted to human gene symbols, whatever the organism studied; row order is not kept.

Genes (2264): AKAP19 SGMS2 GPR75 MRPS5 RAB12 CCDC158 GBX2 CFLAR GREB1 SPECC1L WNT7B SRP72 YPEL1 TRMT10A ZRANB3 ANAPC4 NFXL1 STAT4 SLC49A3 LANCL1 RELL1 CDS1 MSH6 QRFPR CABYR TFCP2L1 GLS ARHGAP10 SP140L SERPINB7 BCL11A DNAJC27 RTN4R ELOA2 NDUFB3 LMAN1 CIMIP4 POLE4 ASB3 ZNF142 SUN2 RIT2 SPAG16 TEF ARFIP1 BBS5 THUMPD2 HIC2 HNMT EVA1A XRCC6 NDUFA10 CXCL10 ATP5F1A QPCT CRIM1 GUCD1 ANKRD30B KATNAL2 MAL GPATCH11 ANKRD36B TANK DOK6 FREM3 RNF181 MTHFD2L DNAJC10 SERTAD2 MEIS1 ACSL3 SH3YL1 VWA3B ALPK2 SERPINB8 MROH2A CKAP2L LMF2 NAAA EVX2 CEP192 GABRG1 CLDN24 GALNT14 DNAH6 ACMSD DGUOK COMT GUCY1B1 PGRMC2 POLR2F FAHD2A CNGA1 ENPEP EREG EXOC6B RTTN ADH1A SCOC C2orf80 KYNU CTNNA2 WDFY3 EIF3D GBA3 GPR17 UGT2B10 COPS7B IFT54 WDFY1 DPY30 HDHD2 LGALS1 SUMO1 MED15 RNPEPL1 NUP50 LARP1B TMEM127 SCN7A SRBD1 ALLC PARD3B UGT2B7 CXXC1 PDGFRA ZFP36L2 APCDD1 TTC39C ETFDH CTAGE1 SLC38A11 OSM GK2 RABL2A RPL31 ZFAND2B MEMO1 PMAIP1 DOK1 CLRN2 ZNF514 SREBF2 XPO1 CATIP GPD2 LAMA3 HPS4 ST8SIA3 ANXA5 PUS10 CDKL2 SLC5A1 XRCC5 KDELR3 ORC4 KREMEN1 RBM45 IMPACT USP38 ITGA4 BIK POTEJ XPNPEP3 MSGN1 FAM171B CENPM SLC75A1 RNF149 UPK3A WIPF1 GYPE SLC5A7 SEC24B SLC16A14 CFAP99 ASTL ZNF532 PELI1 TMEM191C CCDC141 MCFD2 GNB1L CRYBB3 KANSL3 NMU ELF2 PPBP RNF152 LIAS CXCL8 SERPINB4 PIK3C3 ADGRA3 MSH2 ERLEC1 TMEM177 GMPPA MRTFA TPO CWC22 HOXD1 CCNG2 KCNK3 UVSSA LOXL3 R3HDM1 COQ2 POTEF PREPL C1QTNF6 BMPR1B PEX13 TRMT44 TXNRD2 C2orf66 MMRN1 GSX2 AMMECR1L RGPD1 PSAPL1 COX7A2L CASP3 TRPC3 RBM43 ESPNL IL1B NOCT NAB1 CORIN CRYGD TMEM184C LAMTOR3 TUBB8B PAPOLG FZD5 NUP54 PPID TRAPPC8 ART3 MTIF2 ARK2C CDH20 ZNF280A TMEM200C SLC23A3 VRK2 ANXA4 GRHL1 PTGR3 FKBP7 LRBA AUP1 CIDEA DDX60 MRPS9 SPHKAP POTEE CASP6 IGFBP7 SCLT1 UBR3 PAQR3 ZAR1 GATB MTCL1 CFAP53 CTLA4 GEMIN6 CSDC2 PSMD14 ADCY3 EDAR SCRG1 GLRB NDST4 ABCE1 ELAC1 SEMA4F KIDINS220 APLF STK16 BMP3 MALL PRKAG3 VAPA KLHL5 COL4A4 RESP18 TACC3 FEZ2 C22orf31 GNLY C2orf72 KDR LONRF2 CROCC2 EMCN UCHL1 PDLIM5 TMEM144 FHL2 LPIN2 PKD2 SNRPD1 SLC10A4 SUSD2 PDIA6 TMEM129 POLN MAB21L4 PLEKHH2 SKOR2 MAP4K4 NPPC TMEM18 POLR2B SMPD4 OPRPN FAT1 ANXA10 SORCS2 TNFRSF11A GAREM2 FAHD2B FAM228A UGT2B17 SLC35F6 DAPP1 SOWAHB PSD4 MAP9 AMER3 KCNIP4 SFI1 STK39 ANKRD50 MAPRE3 ADGRF3 SMAD2 ZNF141 RETREG2 SEL1L3 POLI YWHAQ ANKRD12 ANKRD29 PNPLA3 ADGRL3 S100P ANXA3 DRICH1 HADH CCDC116 C18orf63 SHISA3 CRYGA ICOS PPP1R21 CYP2D6 EPHA5 DGKQ MMADHC HOXD11 BCL2 ATG4B C4orf17 CTBP1 UGT2B11 ZNRF3 HOXD4 GGCX ABHD18 ERCC3 NOP14 UNC50 REEP1 CNPPD1 LMAN2L NSG1 METTL5 TBCK ANKMY1 NFE2L2 TRIM2 TSN SGSM1 SNU13 GABRA2 PLB1 SLC7A11 CNNM3 COMMD1 ZNF24 REV1 CPLX1 TSPYL6 CNTNAP5 MAD2L1 SCD5 TOM1 SERHL2 IL17REL FASTKD1 IFT172 ARLN C2orf68 THAP4 CRIPT FTCDNL1 CLK1 DBI RPL37A RAB17 MRFAP1L1 CWH43 BIN1 CEP44 BOK MERTK RFX8 TNP1 MRPS18C TUBA8 PAX8 PCDH18 LIPT1 MC5R CCDC110 MTNR1A TMEM131L WDR75 GALNT3 HPGDS HDHD5 SLC5A4 NDC80 PMS1 CCSER1 FAM184B CBX7 KHK PLGLB1 IL33R THOC1 ELMOD3 CYP2U1 TXNDC9 ARVCF APELA TUBA3E SPOCK3 OST4 DPP10 TCF4 ZNF396 TMEM163 SIGLEC15 CCDC178 SIX3 CXXC4 STBD1 CCDC88A SEC11C DNAH7 TGFA CENPE SOD3 SLC20A1 ZNF513 NOL4 EHD3 TGFBRAP1 RSPH14 AQP12A EGF NBAS PFN4 NRP2 NEUROD1 MAPRE2 SMIM45 INPP4A TNIP3 DDX60L NCK2 DTYMK EPB41L3 CHKB NPAS2 AMTN LOXHD1 GGA1 TMPRSS6 MTLN CTDSP1 PVALB LYPD6B BEND4 WFS1 LRP2BP RSAD2 SMARCAL1 GCAT RNF125 DTNB FAM193A CHRND CRYGB CALCRL GRXCR1 EMID1 SPMIP2 LRRTM4 EFR3B ZNF516 TRIP12 NWD2 STIM2 USP40 SPRED2 CFAP36 SP9 DDT GORASP2 TMSB10 ADAMTS3 OR6B2 FOXN2 ABCG8 NBEAL1 PRKD3 MTTP CLHC1 FAM47E PHOSPHO2 FIGN TYW5 MYOM1 SCUBE1 LCLAT1 SERPINB12 CLTCL1 RMDN2 VAX2 COL6A3 TTC32 HOXD9 ING2 SH3BP2 RASL11B KDM3A THAP9 KIAA0930 LAMA1 ATL2 RAB28 NSD2 SNRNP27 BCR LIN54 NEMP2 NUDT6 ZNF385B RTCB SOS1 SPTBN1 IKZF2 PDLIM3 KLF3 SMCHD1 CLCN3 PROM1 CARD10 PRKRA FAM110C ALK RMC1 SPINK2 EIF4ENIF1 KRTCAP3 FEV LYPD6 SIRAL2 IL18R1 FGFR3 CFAP210 CCDC134 CRYBB1 TRPM8 SH3D19 NEFH CYP2D7 PGM2 SULT1C4 CNRIP1 COBLL1 MFNG TMEM214 DCK DRG1 ACADL SRD5A3 MOB1A MTX2 ZNF397 DOCK10 SLC4A3 TMEM33 AOX1 AFAP1 FAM117B LNX1 NDUFA6 ECEL1 CLOCK HOXD12 ADAD1 AFP THOC5 PTPN4 LYAR YIPF4 SPEG COLEC12 LRPAP1 GALNTL6 KLHL14 FZD7 REG3A ARMC9 HSD17B11 GPR39 SPR HDLBP OCIAD1 RAPGEF4 IL1RN CCNT2 DEFB131A CCDC117 SNRPG PTPN13 FARP2 ARPC2 ZBTB49 MAN2B2 C2orf76 LYG2 PLEKHA3 USP53 CYTIP ZC3H6 PRDM8 OCIAD2 CHST9 TDO2 ADD2 LRRC74B CXCR1 TMEFF2 TRIM61 MYO5B COX7B2 SP3 ARHGAP25 ZDBF2 CAPN10 CDKL4 CNOT9 RGPD4 MARCHF7 WBP2NL NIPSNAP1 KRCC1 M1AP FIGLA COL3A1 ADH7 INSIG2 TTC21B PASK IL38 WDR1 GPAT2 RTL10 FBXO8 DUSP19 NF2 EDNRA CPE ITGA6 TIGD1 TP53I3 MCAT RTN4 AMBN KCTD18 ARHGAP28 SGSM3 LRP2 ARAP2 FMNL2 IQCM RAB27B TTLL12 RALBP1 JOSD1 SLC19A3 ALPG ECRG4 PDS5A UCP1 TMEM156 SLC25A1 USP46 SLC11A1 RTP5 RPS7 AAMP TMPRSS11E SHROOM3 STEAP3 PPP1CB TMEM184B YIPF7 EIF4E2 CACNB4 SMAD7 DCAF5 STAT1 INO80D STAM2 ALKAL2 QDPR SH3BP1 CELF4 FAP MRFAP1 HNRNPA3 MAP3K20 SLC35G4 ANKRD54 MARCHF1 NUCLEOLIN STK32B DES ERBB4 GAR1 ACAA2 NABP1 RNF175 FRYL DUSP18 ATP8A1 FOXI3 PRR14L RCAN1 SULT1C2 INHA GPBAR1 LRPPRC NMUR1 CELSR1 NCOA1 CYTL1 TXK SERPINB5 RPIA RPS3A SLC40A1 LRATD1 RBMS1 DNPEP DGCR6 HHIP MREG SP140 GPR35 C18orf54 ALG12 SAP30 VPS54 DCHS2 C4orf54 PXDN GTF3C3 IL36R TXNDC2 CCDC157 FAM161A UNC80 TFPI PRODH MYO7B SPC25 ZFP42 UGT2B28 CECR2 NTSR2 TUBA3D ATP10D PIGF APOL1 SLC30A6 DCDC2C LEF1 ANKRD23 SLC35F5 PIAS2 MPHOSPH10 LSM6 AASDH CRYGC DDX17 KLHL29 SF3B1 EIF3L TMPRSS11F PCDH10 RHBDD1 HMOX1 MBD5 METTL8 GCG WDR12 UBE2E3 HDAC4 SETD7 GAS2L1 NXPH2 SERPINE2 MRPL30 KANSL1L PPIG APOBEC3H INTS12 CXCR2 SPATA31H1 INPP5J TSPAN5 SLC9A4 KCNH7 NPC1 PPP6R2 HS1BP3 TPRKB PTPN2 FSIP2 C1QTNF7 PRR5 STAP1 COPS9 BPIFC DUSP28 TMEM185B MANBA NOL10 TAF1B TTC27 IL15 FBXO11 MSMO1 DPP4 HIBCH EFCAB6 STON1-GTF2A1L DAW1 P2RX6 BBS7 TAB1 ACTR3 LGI2 IDH1 RGL4 CFAP299 ADA2 ZSCAN30 COX18 CXCL1 SLC66A3 C2orf69 EIF2B4 SCN3A MIOX C4orf51 PEX26 HERC6 STX18 CFC1 SMARCB1 GLRA3 MARCO CSF2RB DRC1 COLEC11 TYMP HAND2 CAPN14 CDCA7 TGOLN2 TNIP2 MAPK12 SLAIN2 CCNI CBX6 ENTHD1 VIT SOCS5 FHDC1 PTMA LAPTM4A PCGF3 XIRP2 CDK5R2 LNPK OTOS PRIMPOL TRIM60 RBFA GYPC FGF2 CENPA SLBP KCTD17 KIAA1671 DCC AFG2A LIMS1 HEATR5B XBP1 LIMCH1 MIEF1 EFEMP1 ZNF804A ERICH2 CDH7 PPP1R7 CPO DIPK1C GPC1 PPP3R1 SOWAHC RRP7A FAM178B KCNK12 UXS1 ORMDL1 TOP3B PKDCC PROC ASB1 IWS1 HOPX MAEA IBSP ESS2 RND3 CXCL11 RASSF6 DCLK2 TXNL4A OXER1 CSNK1E CYRIA UBE2F HADHB SALL3 CLDN5 TMEM154 FAM124B EPB41L5 C2orf78 TCF23 NIF3L1 LRRC75B MYO1B LETM1 CCDC121 CATSPERT PLA2G6 GAK FLACC1 EWSR1 RPRM RMND5A EPCAM C4orf33 SLC30A9 RNF4 TMEM165 EGR4 TLR6 PATZ1 HNRNPLL CISD2 PLK4 LRAT TLX2 TTC31 FNDC4 POTEC IMMT PPEF2 MAIP1 C1QL2 SHISAL1 IMP4 SF3A1 APOL6 KCNJ3 CNOT6L PLA2R1 ASCC2 LHCGR XKR3 UBA6 CRYBA2 PIM3 LRP1B ASB18 CFI FABP2 SLC9B2 GIGYF2 NOSTRIN CYP20A1 BOD1L2 CCT7 RTKN SELENOM ZNF521 HELQ ST8SIA5 CYB5A CPS1 PPP1R1C INPP1 PPM1F TYMS TLR3 MSX1 HTR2B PRMT9 TRIB2 GRB14 ACTR1B PAIP2B PLRG1 KIT NPNT TEX44 SEZ6L ITPRID2 SMIM14 ROCK2 FHIP1A PLEKHM3 BABAM2 CFAP221 UTP3 CHAC2 SUPT7L IRS1 CYS1 SFRP2 GALNT5 GUF1 COL4A3 IRF2 RXFP1 CGREF1 DCAF17 SF3B6 NGEF OTOP1 PREB TGIF1 SLC1A4 NR4A2 SLC2A11 USP39 CMKLR2 REG3G SLC5A6 GGT1 HS6ST1 GPM6A MCM6 MAPK10 RCHY1 PROM2 CLASP1 WDR33 CXCL2 B3GALT1 SLC25A18 B3GNT2 OBSL1 CAPG DYM NEU2 POLR2D PLGLB2 IL36G CXCL9 CCDC149 UBE2D3 GALR1 SCTR CHST10 NEURL3 CABP7 POLDIP3 ASB5 HMGB2 C22orf42 RAB11FIP5 ABRAXAS1 ST13 PKP4 PTPRM CABS1 AGXT RGS12 RNF215 DGKD ZNF519 ZGRF1 ITGAV TTC29 RNF212 BCL2L13 L3MBTL2 IL37 METTL4 ERVMER34-1 LRRC30 DCAF16 TMEM175 NDNF RNF25 LDAH TMEM150A FBLN1 UCN KCNF1 SNX17 RNF144A ACTG2 ADH5 CDH19 DCTN1 ATP9B NPFFR2 SMAD4 PDE6D IL2RB MPP4 CCDC138 NEUROG2 DHFR ATOH1 SPRY1 WDR19 HAAO DSG4 DMP1 ANKRD36C CYTH4 LIPG GRID2 VAMP5 VSNL1 SEPTIN10 DLX1 WDCP KCNS3 ATP5MC3 MAFF AP1S3 PCARE HOXD8 TNFRSF13C MFF KCNJ13 EPHA4 PF4 ICA1L MAP4K3 MYH9 RPL34 TRIOBP SULT1C3 NKX3-2 PJVK RBM46 MLPH TRABD2A SPMAP2L TSHZ1 INHBB LAP3 CNOT11 RIF1 CENPC PIEZO2 CHPF EPC2 CACNA1I NYAP2 SH3BP4 RNMT SH3TC1 ATOH8 UGDH KCMF1 USP18 MPPE1 KCNJ4 DDIT4L MAT2A SPARCL1 ROCK1 TMEM131 NDUFS1 PRR30 TOB2 ZNF74 PGAP1 STK11IP MYL12BP2 BMP2K IFT70A IL36RN ATP8B1 ZAP70 PID1 INPP5D NCKAP1 ASPNAT THAP6 BMPR2 TIMP3 FAT4 PECR NOP58 ING5 HOXD3 SP100 IAH1 MRPL35 KIF5C ADH1C MOCOS BANK1 SBF1 CDPF1 RASGEF1B FECH TXN2 SCN1A FAM114A1 MUC7 RAB10 PDE1A MBP HTRA2 CIAO1 TMEM121B NUP35 DNAL4 WNT6 TET2 AP1B1 SMC6 UGT2B4 LCT NEDD4L CLEC4F KLHL22 IL36B ABCB6 POTEI SKA1 ZNF732 B3GNT7 CEP135 MYOZ2 FAM240C PDHA2 ETAA1 PLXNB2 MN1 IDUA GSC2 TCN2 MMAA AFF3 CCDC74B ZNG1B GASK1B IFT70B ANO7 ALPI CCDC148 STARD7 PDE6B HSPE1 NETO1 GALNT13 PI4K2B EP300 MSANTD1 SPP1 RNF150 KLHL30 CYP27C1 DCAF4L1 PF4V1 AP1AR PRSS12 MOB4 RETSAT ABCA12 DYNC2LI1 KLF11 CXCL3 ALB ZDHHC8 UQCR10 NCAPH2 GRK3 PDCL2 FGFBP1 CENPO CYP27A1 FRG1 STARD6 APOL4 SPMIP9 PDE11A ZC3H8 TSPO KLHL8 PTPN18 USO1 JADE1 RIMBP3C STK36 CYP4V2 DNER LPIN1 DYSF FGF5 SLC4A1AP SEC14L2 CNGA3 RAB31 HTN1 TBC1D1 SOCS6 NFKB1 NPTXR MED28 TADA2B MRPL1 DNAJB2 RPL3 EIF2AK2 ADH1B ZCCHC4 KIAA0232 ANTXR2 PPA2 SEPTIN11 ACP1 CFAP97 CPLX4 DQX1 ZBED11 DIS3L2 BOD1L1 PIGG LCORL THAP7 TTLL1 EXOC1 CC2D2A HSPA4L UBE2K MXD4 NSUN7 NUDT9 SEH1L KCNIP3 LIMK2 SLC26A1 RAPH1 SERPINB2 MZT2A ALPK1 ALPP MPPED1 SLC3A1 SMARCAD1 ZNF827 CFAP65 CERS6 RAB1A AQP4 HNRNPDL RNF185 ATP6V1B1 PSTPIP2 CASP10 MPV17 COL25A1 BBS12 CHEK2 RTL6 CDK15 CAMKMT MFSD8 SCFD2 ME2 HK2 CEBPZ SMR3A CAB39 TNS1 KIAA2012 TTC28 KIF1A MCM5 SH3RF1 SOX11 EVC TMEM150C PTH2R HTT PPM1K CSRNP3 NEB REG1B REG1A GKN2 PLA2G12A PCYOX1 PRKCE ITGB1BP1 NDUFV2 GRSF1 BLOC1S4 CMPK2 SLC4A5 SPON2 ZNF70 IL17RA C1D SACK1F ANK2 MIB1 NICOL1 FBXO7 MEPE SMIM21 TUBB6 ARHGAP24 NPY1R TMA7B ZNF721 UBE2L3 PLEK DSEL PSMA8 INPP4B ARL6IP6 GLB1L CPSF3 STOX2 SULT1E1 CCDC68 PPM1G MAPK11 IL1A CABIN1 NELFA HTN3 DDX18 FGFBP2 SMDT1 SMYD5 CLGN USP37 SEC14L6 SERPIND1 SELENOO C2orf42 ATAD2B DENND6B WDSUB1 MAPK4 WWC2 METTL14 SAMM50 SYN3 KCNG2 COPS8 HERC5 GALNT7 PGCKA1 NEK1 RUFY4 LHFPL7 GNRHR AGA RASD2 FBXO41 GRAMD4 SNTG2 TOMM22 NR3C2 MB ACOXL TLR1 SMC1B AFM IL18RAP TRMT2A TMEM178A SP110 ATP6V1C2 RAP1GDS1 KCTD8 PITPNB ADH6 FGG MICALL1 ERMN HSD17B13 PAX3 FANCL INTU NEIL3 NLRC4 PARM1 PSMD1 ST3GAL5 GRAP2 STRADB CREG2 GPR148 FSTL5 GLI2 SLC16A8 TIMM21 NEU4 PCGF1 ADD1 MTMR3 SMARCA5 TBC1D19 PCDH7 PTPRN SYNGR1 TBC1D9 PALLD GALM GATA6 CNDP1 PDCL3 LDLRAD4 VEGFC SSB ABCG5 ACSL1 TCF7L1 SLIT2 NAGA OSBP2 ENOPH1 DARS1 RUFY3 TTC7A LIMS2 UGGT1 NRBP1 CBR4 BAZ2B SLC14A1 SNED1 SERPINB3 SPP2 GPRIN3 SMR3B RFTN2 HGFAC FAM149A DNAJB7 RAD51AP2 LRIT3 UGT2A3 AGPS EML6 MAPK1 CYP1B1 ENPP6 TIGD2 EXOSC9 NOAZFP COL5A2 ODAPH MRPL40 CHMP1B SULT6B1 NCAPH PPP4R1 NFU1 RAPGEF2 SEC24D MDH1B PRR27 TMEM128 RPL17 AADAT SEPTIN5 TRIM54 SLC2A9 SYCE3 MYL1 LARP7 FBXW7 GPR78 LGALS2 TMEM17 CARF PICK1 MRPL44 ZNF638 SGCB EMILIN1 INO80B ADAM23 CSN3 MRFAP1L2 NCKAP5 POTEH NAT8 RGPD2 FRZB ACVR1 MGAT4A ITSN2 VWC2L MSTN OTOF DSG2 AAK1 TBC1D14 KLKB1 RHOQ ZFYVE28 CD8B DUSP11 PPM1B CCDC150 TMEM37 CRKL CIMIP5 STK17B SH2D6 NAA15 PHLPP1 CAMK2D UGT8 ANAPC10 PCBP1 LDB2 GSTCD DNAJB14 ANTXR1 PLAC8 ARK2N RPS27A MBOAT2 THSD7B MAPK8IP2 ACTR2 PDE5A ITPRIPL1 SERPINB13 PDGFC ANKRD36 MGST2 RBM44 RBPJ SPCS3 MFSD2B CERKL ASXL2 GC GCC2 WDR54 ATG16L1 ARL9 METTL21A PTRHD1 MYL12A HAUS3 MFAP3L GPN1 TSGA10 GRK4 CAPN13 PPP3CA NOA1 NPY2R REST WDR43 SCRN3 GAB1 AGBL5 UPB1 AQP12B ANKZF1 VIL1 HERC3 RPE MDH1 THNSL2 ZNF518B CBY1 EPAS1 TRAPPC11 GAD1 CCNA2 ZSWIM2 DMC1 NRXN1 OLA1 TOGARAM2 CEP68 RHOH ARSA DYNC1I2 C2orf92 MND1 AIFM3 BDH2 TKTL2 PIGN SGO2 CXCL5 SMTN CHMP3 ODAM UBXN4 SGPP2 RHOB OTX1 SNRPD3 GULP1 EEF1B2 CCKAR MCEE JCHAIN RHBDD3 YES1 ETNPPL PDCD1 FOSL2 SLC25A17 BLTP1 OSBPL6 CCBE1 MYO18B IGL FAM241A GCA PACSIN2 FN1 HES6 MTA3 ISX GNPDA2 ZNF407 SFXN5 RBX1 NT5C1B ANKRD37 LYG1 CCDC142 GGT5 PHOX2B VPREB1 ST6GAL2 ADAM29 DGCR2 AFF1 ANKRD44 CTDP1 CCL20 TNFAIP6 MYO3B MOGAT1 C4orf50 BCS1L SLC7A4 ERFE RRH CHN1 GYPA PIKFYVE HPF1 ZEB2 RALB RFC1 G6PC2 CSN2 CD28 ORC2 IL2 TRIML1 PNKD LGALSL TM4SF20 POLR1A TCF20 TRAK2 SNAP29 STPG2 TLR2 MAP3K19 WDR17 HPSE METAP1D DTHD1 ARHGEF4 ARSJ IGFBP2 RPL9 FBXL5 FAM13A EIF2AK3 H1-0 KLHL23 E2F6 NAP1L5 NHEJ1 APBB2 UFD1 MAP2 ARL4C MOB1B ACOX3 MC2R ATP5ME ATF2 MXD1 ACVR2A DHRS9 DERL3 TRABD CCT4 WDPCP PPARA ARHGEF38 HORMAD2 ODC1 PARVG PUM2 SMIM43 TIFA CLNK MEI1 PIK3IP1 RAB6C SNRNP200 ABCB11 KCNG3 SDC1 TMPRSS11B HPCAL1 HMX1 GABRA4 MMP11 ANKRD39 EIF4E RAMP1 SATB2 PRPF40A TBC1D8 NOTO BZW1 GDF7 CUL3 SESTD1 HSCB CEBPZOS GPR55 SERPINB11 SCN9A WNT10A SMYD1 SLC67A2 CPT1B XDH BTC CLIP4 SCN2A FAM228B MFSD6 SPATA18 SLC9A2 LY75 GRIA2 FBLN7 NKX6-1 WDR35 ELOVL6 KLB CHRNA9 LRRC66 OSTC ADRA2C USP14 SLC8A1 DCTD SEC14L3 NDST3 POU3F3 PHF21B D2HGDH TSLIG3A KCNE4 CXCR4 PPARGC1A BCL2L11 CFC1B TIMCC GCFC2 PARVB SEMA4C CIB4 TEX261 NIPAL1 DDX1 CD8A GAL3ST2 BID TMBIM1 PER2 SLC39A8 CLUL1 CALM2 TMPRSS11A HOXD10 FSHR TMPRSS11D NDUFAF7 TACR1 UGT1A6 CIMIP2C EN1 ALS2 ANKRD30BL PDGFB POMC HTRA3 LRRTM1 MGAT5 CHCHD5 RABL2B ARHGAP15 ABCG2 CAD DAPL1 SIX2 SP5 PPIL2 PARD6G PRDM5 WDR7 GFPT1 TDRD15 ANKRD17 CDH2 ABI2 GGTLC2 FABP1 CHRNG LZTR1 PHETA2 TTC38 GREB1L MOV10L1 ASAP2 PRADC1 FAM53A TRIML2 STAMBP TANGO2 YPEL5 CACNG2 REL FOXD4L1 NT5DC4 SCLY TMEM87B DHX57 UGP2 RASL10A ASIC4 NAGK CCDC85A EFHD1 COA5 TET3 GUCY1A1 EML4 MYL5 MYT1L PSME4 GSTT2 CCDC102B ASNSD1 EIF5B AGAP1 QTMAN GK3 TSLIG2 FASTKD2 CEP76 DNAJC5G GTPBP1 EIPR1 PRSS48 CRELD2 FRG2 PYURF FKBP1B C22orf15 RAB3GAP1 JAKMIP1 PLCL1 GCKR MGAT4D NPY5R CRMP1 METAP1 ACVR1C DRD5 TIGD4 SERPINB10 FRAS1 SMAD1 CIMIP6 PACRGL FIP1L1 SULT1B1 HAUS1 STATH ADAM17 MOGS FBXO36 FOXRED2 STK25 INO80C PAPSS1 RBFOX2 KIF3C RGPD3 NCF4 CFAP184 MTERF4 SPATS2L FNIP2 UNC5C C4orf46 MAP3K2 CENPU GEN1 ATIC SLC25A31 AKAIN1 HADHA DKK2 GABRB1 PNPT1 RGPD8 HECW2 PTCD3 POU4F2 MC4R C18orf32 TRAPPC12 UFSP2 LYPD1 PNO1 NPHP1 KLF7 SCARB2 MGARP PRKG2 CDKN2AIP C4orf36 CCDC74A TTL SLC39A10 LTBP1 PROKR1 SLC35E4 EMX1 COQ10B KLHL2 SNCA MRPL53 TTLL8 SLC25A4 UGT2B15 IHH TTLL4 HNRNPD DHX15 HSPD1 SLC10A7 SPATA3 L3MBTL4 FAM227A TMEM192 TANC1 MRPL19 HPGD UPP2 ITGB6 PANX2 N4BP2 AGFG1 NMI CD207 EHBP1 ELFN2 BOLA3 MZT2B HYCC2 AIMP1 TLR10 EPGN SCG2 CYBRD1 RASGRP3 ATG9A HS3ST1 IGFBP5 GTSE1 TNRC6B DPYSL5 TMEM237 HELT SLC9B1 ANKAR SPDYA CIMAP1B FBXO15 CASP8 SANBR SNORC CD38 MARCHF4 TMEM182 SEPTIN2 ACKR3 SLC25A12 GMCL1 FGB SUCLG1 CAVIN2 SAP130 PES1 VAMP8 TFIP11 ARL5A TUBA4A IL36A PITX2 SELENOI ITM2C SNX25 PIWIL3 APOBEC3B SMIM31 HJURP MATN3 TAPT1 APOB MALT1 ZBTB7C BOLL NAA11 MAML3 FDCSP BMP10 MCUB FGFRL1 ZCCHC2 NKX1-1 POLR1B MITD1 SLC4A10 SEPTIN3 H2AZ1 PLCD4 TACR3 ACYP2 GPR155 ARHGEF33 RBKS MEX3C DRC11 TBX1 PNPLA5 FAM168B TIA1 NAF1 RAB36 ATRAID RNASEH1 CRYBA4 TRMT61B IFIH1 IL21 DLGAP1 C1GALT1C1L TTN UBXN2A CPEB2 HMSD ZC3H15 ADH4 NMS ENAM GRPEL1 CHRNA1 G3BP2 SAG PDK1 SDAD1 SEC14L4 CNNM4 CCDC93 SLC4A4 F11 EPG5 PPP2R2C CYB5R3 TLK1 NDUFC1 BARD1 CPZ HSBP1L1 PPAT TEC BST1
Column: JSP2-8-e70109-s001.xlsx-Table_S1-Unnamed_3

Genes (1366): SAR1B BTBD10 NUTM2G SYPL2 KCNIP2 CST6 MRPL10 MCU POLR1F NNT PPP4C SLC35D4 CYP2W1 MSL2 LYPLAL1 NOLC1 NAB2 TP53INP1 DAPK1 CDHR4 FOXS1 RPIA CLEC18C BPTF CELSR3 RP1L1 RNPEPL1 CNIH1 MFSD12 PDPR WNT7A ERC2 SERPINC1 RASL10A BCL7A POM121C NUCB2 INKA1 PDE6H ARIH2 TTLL4 MOCOS YY1 ESYT3 ANO10 FANCI CPVL LSM3 BMAL1 TMBIM4 SULT1A1 CDK2AP1 VPS53 SARDH RELA GAS2L1 MST1R GABPB1 COPZ2 MYL10 SFXN2 RAB36 FCGRT CYP27B1 NHEJ1 AAK1 KLK7 GEMIN4 SORT1 ACKR5 TTC6 CD2BP2 TMED2 NAP1L5 ARPC5L ADO PIN1 RSPH9 DPAGT1 KHK CGREF1 OIP5 NPEPL1 POLD3 BMP8A DNAJA2 MAP2K5 C15orf61 SLC25A12 PPM1H CAMK2B CDK4 PXMP4 SGCG R3HDM2 RAB11FIP3 IRF2BP1 SCG3 PI15 TMEM42 CYP8B1 SCRN2 SLC14A1 SIRT2 FKRP RANBP17 SKIC3 EXO5 USP2 CNBD2 STIMATE ZFYVE1 PNPO UBE3D TP53TG3D COQ4 FRS2 OLFML2A PSMD9 IP6K1 ETFRF1 EIF2AK3 LAMA3 MOV10 SUGP1 DUSP15 TMEM43 NFATC2IP SELENOM HAX1 PBK LRRC46 C19orf44 NFE2L1 TIMD4 UBE2L3 CARNMT1 TRIM38 NDUFAF6 C2orf42 PNLDC1 DOC2A LRRC10B ZFAT PRRT2 NPIPB6 PCP4 C11orf24 PPP2R2D DAG1 IQCH UBE3B C5orf34 NDUFS1 DPCD IBSP MYLK2 SETD3 DALRD3 GNAO1 ZKSCAN7 AIMP2 ESPN DLAT STAC GUCA1B SLC27A4 ALDH1A3 PALS2 EXOSC6 RBM39 ANKS6 FAM217A TSSK6 SIPA1 CCDC191 PDE9A ADAMDEC1 TFAM PRKCA MYL6B LETM1 CCDC62 IPO8 TRPC4AP ST8SIA1 TEX264 SFMBT1 TECR PPP1R36 NCOA6 FGL2 MST1 FBXL12 NKAPD1 MMAB SNRPC H4C14 BCAR3 ALDH1A2 SOAT2 C1orf74 BANF1 STX1A MVK MZB1 NPC1 FABP3 PRKG2 GPR27 SPATA6 DGKQ EEF1AKMT3 BCL2L1 DENND6A FBLN7 SLC17A3 BARX1 PPP3R1 POU2AF2 IP6K2 EIF3C H2BC1 TMX3 LRRN4CL POLDIP3 LRRC69 CAPN15 GFPT1 ARHGDIB EXOC3L4 OVOL1 HES2 SRD5A2 CCER2 EGLN1 MORC2 PPP2R2B RNF4 ZNF90 GLB1L3 CHST1 ODAD2 FGFRL1 AAR2 GPR35 IHO1 KPNB1 DNAJB1 RPL37 COL27A1 VPS37D PIK3C2B TEFM LYPD5 QRICH1 TWIST1 SLC25A40 INSC ST3GAL6 PP2D1 ALPL VIRMA NUFIP2 TIMCC PKNOX1 EDEM3 HM13 SLC26A6 P4HTM DNAJC3 MUC5B CRTAP DCTPP1 PRKAR2A SPDYE5 TMA7 ZNF638 ROBO3 CEP85L TTC14 WDR6 RNF114 FNBP1L DDX42 ANP32B RPAP2 IGDCC3 LRRTM2 GDPD1 TP53INP2 BHMT2 SPP1 PAGR1 CLIP1 GRK4 PAIP1 BOLA2 NOP14 GCM1 CCDC47 ZNF697 TNFRSF11A GXYLT1 GNAZ PIH1D2 LRRC40 SRP19 LIMD2 ARMH3 PDE6G MRPL30 USP10 SPIRE2 PPIA TBC1D3L CPNE5 DOCK3 KLHDC10 CENPA MXD1 SMAP2 FAM149B1 PDE3A PINX1 MTARC1 DCAF4 SOX7 ENTPD4 ZNF561 EVI2A CHST3 SLBP ARSK KIAA0408 CUX1 CISD3 EIF4E3 TEKTIP1 LIME1 UBQLN1 OCLN SMKR1 WIPI2 SMAD3 SMIM35 SLC25A21 BOLA1 ENTPD7 ANAPC16 ZNF518B CDKN1C CERK RIOX1 ILRUN TTC28 TMEM223 SPPL3 PRSS51 GARNL3 BMP2 RNF144B PSMB1 MYH7B HTT ATOSA IL34 CELA1 GTF2H5 CMIP PHF14 ACTN1 ZNF101 SLC67A1 C2CD5 RCN3 UTP6 GMCL1 ZDHHC23 SF3A2 ZNF254 AKR7A2 ARL14EP DEK SNX24 CDC25A TRMT61B ALG9 RRP7A NUDT13 CILP2 DZIP1L CLEC3B KAT5 CAPN1 RAB3IL1 EPB41L1 MAEA TRAPPC6A ADH4 DIPK1A RNF212 KDM1B PROK2 ORMDL2 PACRG TRIM35 MTMR11 LRGUK TMED5 BAZ1B SLITRK6 RSRC2 STK32B MYL5 VIL1 TAC3 GRIA1 DPYSL5 PHGDH USP17L7 ACADS ABCB9 YAE1 C22orf31 SUN1 BCS1L CHD9NB CABLES1 IL20RB CBFA2T3 SLC25A42 EXOC8 NT5C2 TPX2 TAFA3 STAG1 NSD2 SIDT2 FGFR3 NPM1 TIGD2 PSMC5 ASXL3 TMEM26 SH3GLB1 FBXO9 SYNGR1 WASL DTX3 NGRN PLEKHA7 ARK2C GALNT14 FOXP2 ZNF93 SETD2 PHACTR4 INO80E OTUD7B HERC6 NPY SCGB1A1 HSD17B11 RAB11FIP4 WDR82 LAT LDAF1 LYLDT1 WDR38 AP5B1 PLCE1 NFU1 SSRP1 ADAM22 SPDYA LRIG1 C11orf52 SPON2 KNTC1 PLB1 ORC3 OGFOD2 AQP12A FLT3 AKR1B1 STRN4 METTL1 NOL4L P2RX7 COL1A1 GATC SLC35B4 AOC1 NPM3 SNX15 PACS1 CCN3 RABEPK YIPF4 AKIRIN2 ANKRD28 FAM120AOS SNRNP27 SHQ1 PROCR ASAH1 DNAJC5G MCTS2 ST7L NUDCD3 FAAP20 TBC1D12 TBX6 ADAMTSL2 HDC PITPNM2 MCM6 CDK5RAP3 KLHL20 GPR153 ERGIC2 PRDM4 NDUFS7 COG4 ADCK2 ADH1C HOXA4 FOXK2 ERC1 HEPHL1 TMEM178B EML4 PIEZO1 GPR83 TRAF3IP3 USP19 ZNF316 TMEM176A MICU1 STOX1 GPX1 ZNRF3 ARMS2 RGL1 MIPOL1 SPMIP2 BBLN GLI1 AKR1C2 KCNK3 AKIRIN1 H2AZ2 MFGE8 SLC39A6 SMARCD2 SERP2 ZNF562 UBE2Q2 GASK1A MYO1H MSANTD1 C11orf68 IRF1 MEMO1 COMMD7 ZNF142 ASF1A CYRIB HSF2 TBC1D3D SCAMP5 NF1 PLCH1 UTP23 ZNF846 EXOC6B HHATL PCDH9 CAMKMT LPIN3 TMT1B CILP GPC1 WWP2 APOBR TOB1 PLCD4 RDH5 SLC60A2 PLEKHA1 TRAF3 JAM3 AGBL3 SATB1 RPS27L EMILIN1 ODR4 MPV17 GLI3 MARK3 AVIL TLCD3B DNAJC30 CYB5D1 CTXN3 TRAPPC11 MYRF ATP2A1 LARP7 DARS2 DRC12 AFG2B RCOR1 NFS1 STXBP5 UBE2S FDXACB1 NCKAP1L NEURL1B NPIPB13 LRFN5 RGS12 ARPC5 KCTD15 CIMIP2C ARL3 COL9A1 BIN1 ADCY9 PHOSPHO2 LRATD1 ABCA13 DLG1 ADAP2 CRYAB GSDMA SCARA3 FSCN2 NDFIP1 GKAP1 HTR7 CALM1 SYMPK MRAS RHOC ADAMTSL3 HOXB6 TSPAN4 MLXIPL SH2B1 AGAP2 FAIM TEX2 DNMBP CRLF3 SLC26A8 EXOG SLC25A13 TCTN3 PATJ PLPP2 GSS FBXL7 CAPZA1 MCAM CHST8 COX4I2 TSPAN33 CPNE3 C8orf74 IL17RD ELP2 SLC35G2 RBKS GLB1L2 PNPT1 CLN3 PREB OTUD6B COG6 RABGAP1L HKDC1 PIP4P2 JAZF1 TCP1 CDC42EP2 FTO FERMT1 TXNDC15 SYNPR ZNF273 TBX2 XKR6 PSMD6 THBS4 ARPP21 DUSP7 ITIH4 ADD1 NRG4 PLA2G4B ATMIN HIP1R BUD23 NLRC4 GAK ZFAND2A THY1 ARHGAP9 DEFB124 HSPB2 DCPS UBL7 PPP1CB ASB8 PDE8B AXIN1 CRLS1 TMEM97 IGFBP3 R3HCC1 AARS1 AAGAB FAM53A ANXA4 USP37 NDUFB2 SEZ6L2 MTRFR POMGNT2 TRANK1 RDH16 AKR1E2 ARFRP1 FOLH1 TMEM138 TULP3 GPR62 TMEM140 POFUT1 GMPPB RAPGEF2 RCC1L CYRIA SARM1 CCDC146 MAU2 DYNLL1 SLC8A1 PCSK7 TACO1 MPPED2 SAXO4 TMEM129 CTSB KCTD13 POGK DPF3 FBXO17 CHD3 FEM1A ADAP1 DUSP13B MTG2 PIP4K2A DDX49 LSR EXOC1 HGFAC B3GAT3 MON1A CTBP1 SP2 TAOK2 PCBP1 UNC119B RNPC3 CCR5 ABCG4 B9D1 NCK1 TTLL9 ECD QTRT2 TBX10 PRAG1 TMEM144 MSI1 TCTN1 RPS7 RHOA TNS2 RETREG1 CNNM2 TRAPPC12 NCF2 CCDC61 PLAGL2 RAB24 SOFU1 FIGLA WDR91 DBH CPNE1 ZNF710 PPP2R5C RBMS2 DRD3 WNT2B KLK5 TAFA2 ATXN7L2 METAP1D TRUB2 COX7A2L ADH1A LPAR2 HHIPL2 MLEC POU2AF3 CYBRD1 ABHD1 CACNA2D2 SPARCL1 CCS RPL28 TSPAN31 CKB SLC26A7 SPAST SH3BGRL2 ITCH TRMT61A HCAR1 AKR1C1 DPY19L1 SLC37A3 MMP2 TCTA RAB29 SKAP2 FOXO3 PSAP EHD4 ZCCHC17 QPRT MET ASXL1 FAR1 TACC3 RECQL5 SLC35G1 GIPC1 STMN4 TSPAN12 ARL6IP4 CYP24A1 MAP3K11 SAMD8 CCDC192 CPXM1 AGBL5 BTBD7 ASCC1 ASAP2 SRRM2 AKR1A1 NUDT8 ARHGEF25 KMT5A CFAP251 PKD1L2 CCDC71 SKAP1 MIER2 RSPO1 FUT8 HNRNPUL2 SLC75A1 DEFB134 MCF2L2 NAA38 SPTBN5 RABEP2 KCNAB1 EPHB6 MYCL CAMLG FFAR4 WFIKKN2 NXPE3 DMRT3 TSHZ2 ALG10 OIT3 SRXN1 HOXA1 NSUN5 AACS ELMO1 PDE10A CHSY3 FBXW12 RAP1GDS1 PRKD2 TM9SF4 HOXA3 TRPS1 SMG6 MRPL18 HIF1AN SLC17A4 POP5 ATAD5 SCGB1D2 DLK1 BSN ALDH18A1 PIP4K2C BLK UVSSA SCYL1 SLX9 ZDHHC16 MAPRE3 EFCAB13 ATP8A1 SLC9C1 ATP23 PPP2R3A ZCCHC8 ZFPM1 EEF1B2 PSMB5 SLMAP PTHLH NEK10 ERLIN1 ZNF12 INAVA BRSK2 COLGALT2 QPCTL MAPK3 ARFGEF3 ATXN2L CD22 UQCC3 RPF2 NUDT9 CASC3 LITAF FAM171A1 DECR2 MTA2 LZTFL1 PREX1 FBXO25 HCK SLC35B3 TAGLN TACC2 INTS4 CAPN10 USP4 ROMO1 DCLK2 MEIS3 PPP6C DUOX1 ZCCHC2 DCBLD2 MAPKAPK3 HAPLN4 GLDN EXD2 PPP2R1B CLEC18A DUOXA2 KDM6B SLC30A6 NPIPB9 SLC5A9 MARCHF9 UNC93B1 MEAF6 SH3BP2 GNAT1 LSS C8orf88 CD63 IQCF2 PKD2L1 SPOCK2 EIF6 SLC2A1 VCPIP1 SLC35G5 ETNK1 GBA1 PTK2B AVPR1A UST AMT WARS1 PAFAH1B2 MVP PPCDC CEP70 LACTB AOPEP DIRAS1 CDIPT MAP2K1 NFKBIB SERHL2 TM6SF2 RAB1B NRP2 BARX2 TP53I3 CD36 NT5E BSCL2 MYO1A SLC30A4 ARPIN MRPS10 UBE2V2 COG3 ASPHD1 CSH2 KMT2E DNALI1 CDC42BPG ZNF860 GOLGA1 HOXA6 RC3H1 HOXA5 LAMB2 FRMD8 ZNF438 COPS5 DTNB ITGA1 GSPT1 CCDC117 SCAI SLC3A2 CLEC9A DUOXA1 CYP27A1 TREX1 ZNF660 KIAA1143 FYCO1 BTRC CARNS1 RPUSD4 METAP1 PCYOX1 GUCA1A SBNO1 SREK1IP1 MYO18A WNT2 FAM167A STRADA PRKAR1B VMA12 ACTG1 OMG COX6A1 SLC1A2 PIGU CYSRT1 TM9SF3 DENR NCAPD3 YPEL3 KLF16 PHF20 PNO1 MSL1 WDR1 UBAP2 ABCC2 TAX1BP1 MRPL52 SMO C17orf58 EHBP1L1 CLDN4 NLRP9 DRD4 GALNT16 BICDL1 NPIPB12 ARID5B LINGO2 C1orf146 CTU2 MTMR9 STK36 DUSP29 SORCS3 ETV1 PCDHGB2 NDUFAF3 SLC35F6 ZC3H11B SNED1 UCN2 PIGN TPCN2 ZBTB37 SHF MAP1LC3A TSHZ3 RMC1 TRPV6 CAMKV WIPF2 METTL16 FKBP15 B3GALNT2 CYB561 TMEM216 OS9 FTSJ3 PRMT7 KCNH6 AP3B2 PRSS55 SPAG4 RILPL2 AMPH LOXL2 SDHD STAC3 NICN1 ZDHHC24 ELN HSD17B3 GATM SMG7 ANTXR1 RORA HMGN2 LRRTM1 MBD6 NEIL2 KLHDC8B PDE12 TADA1 GATAD2A GAPVD1 SOX5 ZFYVE21 DDAH1 C11orf58 ZBBX FAM89B VDAC2 MARS1 NEK4 TTC39C SLC20A1 AIG1 MTARC2 BTG2 ABHD2 AKR1C3 ZDBF2 TMEM219 ZNF518A ERP27 URM1 USF2 PLA2G4C PTCHD3 NPIPB7 CD226 CUL2 TPMT NRBP1 E2F1 TOMM20 GDF5 ANKDD1B KLHL31 CBFA2T2 TNK2 PFKM SNRNP35 TRIM13 LLPH THSD7A DMWD TNFSF12 TSFM MKX RARS2 DNAJB6 RNASEH2C PRCD BRMS1 DYSF RIMKLA RCC1 RBPMS2 TIMMDC1 SPRTN WAC TIA1 DCAF5 PRDM8 TMBIM1 RFLNB RSRC1 IMPG2 ERCC1 NPC1L1 RNF123 TMEM179B HOXC12 ADAM23 MTFMT NDUFA13 SYT7 GNG7 ZC3HC1 DIXDC1 LTBP1 BCAT1 LRP1 UBE2R2 BCL7B TRIM54 LRP5 IDUA OR10AD1 CFAP46 BLTP3A TBX15 POLR2D GAS1 TMED4 TSEN15 MIA3 ZBTB48 KIF5A TGFA MMS19 CNOT9 LMF1 GXYLT2 PBRM1 COMTD1 UBE2U SYCE1L CD46 ROR2 DFFB TTC9C FAM13A RPL29 R3HCC1L CD79B SVIL PCNX3 HPD EIF3CL XBP1 HOMER1 DENND2C SP6 TFRC MUS81 MTCL3 CCDC116 MAP7 GTF2IRD2B LAMA5 GDPD3 SPON1 DNAL1 NME4 PCARE DLL1 NCKIPSD EEF1G CCDC60 ASPRV1 MRPL45 SYT14 RAPGEFL1 SYT1 CYREN DNMT3B ZDHHC12 MAP3K5 ZNF648 EIF4B A4GALT EVI5 KAT2B TUFM PAPSS2 DCLK3 STPG2 APEH ZNF197 WDR25 NCKAP5L UPP2 SHISA5 DNAJB12 LRATD2 SUSD5 ZNF500 COL11A1 RPL35 SPN BEGAIN NUMB SGO1 FAR2 EDEM2 MRPS16 C3orf62 SCAND1 MRPL23 MPHOSPH9 SSC5D KPNA2 UBA7 CD83 CHMP7 CMKLR2 ZNF14 RNF10 ASPNAT PABPN1 SDR9C7 DUOX2 SLC71A2 NECAB1 VPS9D1 ACOT7 CNTN4 CUTC XDH GABRB2 YJEFN3 THOC7 SERF1A PNKD CTDSP2 INTS10 POLDIP2 KIF3B UQCC1 GEM
Column: JSP2-8-e70109-s001.xlsx-Table_S2-Table_S2_FUSION_identified_significant_genes_associated_with_intervertebral_disc_degeneration

Genes (56): RRP7A FAM13A MXD1 HTT ANTXR1 FGFR3 CGREF1 ZDBF2 TMEM129 ADD1 PLCD4 DNAJC5G METAP1D C22orf31 ARK2C CCDC117 GFPT1 STK36 BCS1L CNOT9 PCBP1 SH3BP2 TRAPPC12 CMKLR2 XDH GALNT14 XBP1 EMILIN1 SLC30A6 ZNF638 KHK HGFAC CENPA YIPF4 RNF212 SLBP AAK1 NRP2 ZNF142 CYP27A1 ASPNAT PREB MSANTD1 FAM53A NFU1 RMC1 ADH4 GAS2L1 GRK4 MAPRE3 EXOC6B FGFRL1 LETM1 TGFA SLC75A1 TACC3
Column: JSP2-8-e70109-s001.xlsx-Table_S3-Table_S3_FUSION_identified_genes_that_were_significant_in_the_cross-tissue_UTMOST_analysis; JSP2-8-e70109-s001.xlsx-Table_S4-Unnamed_1; JSP2-8-e70109-s001.xlsx-Table_S4-Unnamed_2

Paper: PMC12414482 (part 2 of 3)
